Paper: PMC5173140
Source: Rummagene, which extracts columns of genes from supplementary tables. Genes are given as human symbols even where the study used another organism, and not in the table's order.

Column: oncotarget-07-42353.nxml--Gene_name
Caption: recommended by the manufacturer. The mRNA expression of ABC transporters genes (ABCB1, BCRP, ABCC1, ABCC**2**)  List of primer sequenceABCB1ABCG2ABCC1ABCC2ABCC3p53BaxCaspase-9Bcl-218S rRNA
Genes (6): ABCC2, ABCG2, ABCB1, BCL2, ABCC1, ABCC3
